Paper: PMC11960660
Source: Rummagene, which extracts columns of genes from supplementary tables. Genes are given as human symbols even where the study used another organism, and not in the table's order.

Column: mmc1.docx-4-gene
Genes (10): TXNDC17, FNDC4, KCNA2, GLIPR1, XKR9, C17orf75, MAFB, AP3D1, GRIK1, GFRA2
